Source: Rummagene, which extracts columns of genes from supplementary tables. Genes are given as human symbols even where the study used another organism, and not in the table's order.

Genes (477): A4GALT ABCA3 ACE ACER2 ACHE ACP7 ACSL6 ACTA1 ADAM8 ADAMTS7 ADAMTSL4 ADIRF ADRB2 AEBP1 AIFM3 ALDH5A1 ALOXE3 ALPK3 ALS2CL ANK1 ANKEF1 ANKLE1 ANKRA2 ANKRD24 ANPEP APCDD1L AQP11 AQP3 ARC ARHGAP25 ARHGAP4 ARHGEF16 ARHGEF37 ARPC4-TTLL3 ARPIN-AP3S2 ARRDC2 ARVCF ASS1 ATF3 ATP2A3 AURKC B3GALT4 B3GNT3 BBC3 BCL2L1 BEX4 BHMT2 BIK BMP2 BMP8A BNC1 BSN BTG2 C15orf62 C16orf54 C6orf132 CABYR CACNA1G CALHM3 CAMSAP3 CASZ1 CATSPERZ CBLN1 CCK CDC42BPG CDC42EP2 CDCP1 CDH1 CDH15 CDIP1 CDK18 CDKN1A CDSN CFAP251 CGN CHST2 CILP2 CITED2 CKM CLDN6 CLIC3 CNKSR1 CNTN2 COL1A1 COL9A2 CORO2A CORO2B CORO6 COXFA4L3 CPAMD8 CPE CRABP2 CRACR2B CRIP1 CRYBG2 CSF1R CSRNP1 CTCFL CXCL16 CXCL2 CYP24A1 CYP4F2 CYSRT1 DAPK1 DBNDD2 DCAF4L1 DDIT3 DENND2D DGKA DISP2 DMKN DMTN DNAAF3 DNAJA4 DNAJB9 DOK7 DRAXIN DRC10 DRC9 DSP DUOX1 DUSP1 DUSP5 DYRK3 DYSF EEF1A2 EFEMP2 EGFLAM EGR1 EGR2 EIF4EBP3 ELOVL7 EPB41L4B EPS8L2 ERN1 ESAM ESPN ETV7 EVC2 EXOC3L1 EXOC3L4 FABP5 FADS3 FAM131B FAM131C FAM169A FAM241B FAS FBLN2 FBXO2 FBXO27 FBXO32 FDXR FHL2 FILIP1L FKBP1B FLNC FMNL1 FOXA3 FSTL3 FTCD FUT1 G0S2 GABRB3 GABRQ GALNT6 GCH1 GCHFR GCNA GFI1 GFPT2 GJB2 GJB3 GLS2 GMFG GOLT1A GPR132 GPR153 GPR75-ASB3 GPR83 GRAMD1C GRB7 GREM1 GRHL3 H2AC25 H2AC8 H2BC21 H3C4 HAP1 HBEGF HENMT1 HES2 HES4 HES6 HES7 HIC1 HKDC1 HMOX1 HOXD1 HPCAL4 HPD HSPB6 HYAL1 ICAM4 IGDCC4 IGF2 IGFBP4 IGSF9 IHH IL11 INA INHA IQANK1 IRF6 IRF7 ISLR2 ITGA7 ITGB4 IZUMO4 KCNH2 KCNJ12 KCNK15 KCNK6 KCNS1 KCTD11 KCTD12 KDM7A KIF17 KIF1A KIF21B KIF26A KISS1 KITLG KLF5 KLHDC7B KRT79 KRT8 LACC1 LAD1 LAMA3 LAMP3 LAT LBHD1 LGR6 LPAR5 LRRC4B LRRC75B LSP1 LSR LTBP2 LY6D LYNX1 MAFF MAFK MAOB MAP7 MAPK13 MAPK15 MAST4 MDM2 MEGF6 MEST MFNG MISP MKNK2 MNMIP1 MSLN MST1R MT1E MUC1 MX1 MXRA8 MYCL MYO15B MYO1A MYO5C MYRF N4BP3 NATD1 NDRG4 NEBL NEFM NEURL1 NFKB2 NLRP10 NOS1AP NOTCH3 NPB NPTX2 NR5A1 NTRK1 NTSR1 NXT2 OBSCN OLFM2 OSCAR PADI2 PAK6 PALM2AKAP2 PARD6A PARD6B PARP12 PDE2A PDE4C PDGFB PEAR1 PGF PHLDA2 PIDD1 PIP5KL1 PITPNM3 PIWIL2 PKP3 PLA2G4C PLAC8 PLCD3 PLCG2 PLCH2 PLCXD2 PLEKHG6 PLIN4 PLK3 PLXDC1 PORCN POU2F2 POU2F3 PPL PPP1R14A PRDM8 PRRT4 PRSS22 PSCA PSTPIP2 PTHLH PTK2B PTK6 PTPN6 PTPRN PTPRU RAB11FIP4 RAB3B RAP1GAP RAPGEF3 RASA4 RASA4B RASD1 RASGRF1 RASL11B RASSF5 RBM24 RBP1 RET RGMA RGS9 RHOF RIMS4 RRM2B RTN1 RUNDC3A RYR1 RYR2 SACK1F SAP25 SAT1 SCIN SCN3B SCN4B SCNN1A SDK2 SDR42E1 SEMA3F SEMA7A SERPINI1 SERTAD1 SESN1 SESN2 SH2D2A SH3BGR SHANK1 SLC10A4 SLC13A5 SLC17A7 SLC18A3 SLC1A6 SLC27A2 SLC27A3 SLC35G2 SLC44A4 SLC52A1 SLC5A5 SLC60A1 SLC8B1 SLFN13 SMOC1 SMPD3 SOWAHB SP6 SPAG4 SPHK1 SPINT1 SPTBN4 STAG3 STYK1 SUSD1 SUSD2 SYCP3 SYN1 SYN3 SYNGR3 SYP TAF7L TBC1D2 TCP11L2 TDRD12 TFEB TGM2 THBD THY1 TIMP1 TLR2 TMC6 TMC8 TMEM130 TMEM184A TMEM238 TMEM25 TMEM59L TNFAIP3 TNFRSF6B TNFSF9 TNXB TOR4A TP53I3 TP53INP1 TPM2 TRIM39 TRIM50 TSPAN1 TTC39A TTC9 TUBA3D TYMP UNC13A UNC13D UNC5B VDR VGF VSTM2L VWCE WNT10A WNT7A YPEL3 ZC3H10 ZFHX2 ZFP28 ZFP42 ZNF10 ZNF185 ZNF239 ZNF256 ZNF350 ZNF382 ZNF420 ZNF432 ZNF528 ZNF569 ZNF57 ZNF582 ZNF600 ZNF606 ZNF620 ZNF667 ZNF773 ZNF79 ZNF816 ZNF860 ZSCAN18
Column: pone.0206686.s005.xlsx-Hs294T-Unnamed_1
Caption: expression (S1 Text). Extensive details on cross-profiles (transcriptome-methylome) are reported in S4 Tables and **S5 Tables**  Measurements of methylation levels.(XLSX)  Click here for additional data file

Genes (226): ABHD14A-ACY1 ADAM12 ADCY1 ADGRL2 ADM5 AGAP1 AGPAT3 ANKRD44 ANLN AR ARHGAP33 ARHGEF10 ARL15 ARPIN ASPM B4GALNT4 BAHCC1 BCL2 BMPR2 BNC2 BTBD2 C1orf21 CACNA1D CCNF CDKN2C CELSR1 CERK CHL1 CKAP2L CLN6 COL18A1 COL5A1 COLEC12 CPS1 CRYL1 CRYZL1 CUX1 CXCL12 DAAM2 DIAPH3 DIRAS1 DOCK1 DPYD DTYMK E2F2 EFNB3 EFR3B EHBP1 ERBB3 ERCC6L ESPL1 EXOC4 FAM117B FAM20C FAM78B FANCB FANCD2 FARP1 FARS2 FBXL7 FLOT1 FLT1 FOXD3 FOXM1 FRMD5 FRY FZD2 GAD1 GAS1 GAS7 GFRA2 GINS1 GINS2 GMDS GNB1L GNG7 GPM6B GRAMD4 GRIK2 GRIK3 GTSE1 HAND2 HDAC4 HJURP HMCN1 HMGB2 HS6ST3 ICOSLG IFT81 IGSF11 IL1RAP IMMP2L INCENP IRF4 ITGA9 ITIH5 ITPK1 KIF11 KIF15 KIF18B KIF2C KIF4A KIFC1 LARGE1 LDLRAD4 LMNB1 LMNB2 LOXL3 LRFN3 LRP2 LRRK2 LZTS1 MAN1C1 MAP2K6 MBP MCM5 MELK MKI67 MME MMP15 MMP17 MNX1 MOXD1 MPHOSPH9 MUC6 MYH10 NALCN NALF1 NCAM1 NCAM2 NCAPD3 NCAPG2 NFATC2 NFIC NFIX NID1 NLGN1 NOD1 NPTX1 NUSAP1 PAQR8 PARPBP PCDHGC4 PCNT PDE3B PDE5A PDZD4 PHF19 PHF2 PIEZO2 PIF1 PIMREG PKNOX2 PLEKHA4 PLK1 PLK4 POLA1 POLQ POU3F2 PRIMA1 PRKCA PRKD1 PRR11 PRUNE2 PSRC1 PTCH1 PTPRG PTPRZ1 PXMP2 RAB11FIP3 RAPGEF5 RASA3 RGS7 SCD SCFD2 SDC3 SH3PXD2B SLC19A1 SLC23A2 SLC25A16 SLC35F1 SLC47A1 SNAP25 SNED1 SORCS1 SOX10 SOX5 SPAG5 SPATC1L SPATS1 SPIDR ST8SIA1 ST8SIA5 STK32B STMN1 STXBP6 SULF1 SUV39H1 SVIL SYNE2 TACC3 TBC1D5 TBCD TBX2 TFDP1 TMEM121 TMEM178B TMTC2 TNFRSF19 TRAPPC9 TRIB2 TSHZ1 TTK TUBGCP3 TWIST2 TWSG1 UAP1L1 UHRF1 UNC5C USP13 VASH1 XYLT1 ZBTB18 ZNF367 ZNF469 ZNF618
Column: pone.0206686.s005.xlsx-Hs294T-Unnamed_8

Genes (774): ABCA1 ABCA2 ABCA3 ABCA7 ABCB9 ABCC3 ABCG2 ABHD14A-ACY1 ABHD16B ABR ACE ACHE ACOT12 ACOT4 ACP7 ACTN2 ADAM8 ADAMTS14 ADAMTS15 ADAMTS7 ADAMTSL4 ADAP1 ADGRB2 ADHFE1 ADORA2A ADPRH ADRA1B ADRB2 AGRN AK5 AKR1E2 ALDH1L1 ALDH1L2 ALDOC ALOXE3 ALPK3 ALS2CL AMIGO2 AMZ1 ANKLE1 ANKRD24 ANKRD33 ANO1 ANPEP AP4M1 AP5B1 APCDD1L AQP3 AQP5 ARC ARFGEF3 ARHGAP4 ARHGEF16 ARHGEF37 ARL4C ARRDC2 ARSD ARSG ARSI ARTN ASAP3 ASS1 ATF3 ATG16L2 ATG2A ATOSA ATP1B1 ATP2A3 ATP8B1 ATP9A AVPR2 B3GALT5 B3GNT3 BAALC BAIAP2L2 BAIAP3 BCAM BCL2L1 BCL3 BCL6 BCL9L BCR BEX4 BHMT2 BIN2 BLOC1S3 BMAL1 BMP8A BRDT BSN BSPRY BTBD19 C16orf54 C1QL4 C22orf23 C3orf18 C8orf44-SGK3 CA2 CABYR CACNA1A CACNA1G CACNA1H CACNB3 CALHM3 CAMK2N1 CARMIL2 CASZ1 CAVIN1 CCDC144A CCDC149 CCDC184 CCDC24 CCNA1 CCNI2 CCNO CCR10 CD79B CD82 CD9 CDC42EP1 CDC42EP2 CDCP1 CDH1 CDH15 CDH3 CDKN1A CDKN2B CDSN CELF6 CEMIP CFAP184 CFAP251 CFAP53 CFAP74 CHD5 CHDH CHRD CHST1 CHST2 CHST7 CIB2 CILP2 CKM CLDN11 CLDN3 CLDN6 CLIC3 CLSTN3 CMPK2 COBL COCH COL14A1 COL5A1 COL9A2 CORO1A CORO6 COXFA4L3 CPAMD8 CPNE7 CPT1C CRABP2 CRACR2B CRIP1 CRISPLD2 CRYBG2 CSAD CSF1R CSRNP1 CTCFL CTSV CXCL1 CXCL16 CYBA CYGB CYP1B1 CYP24A1 CYP26A1 CYP2S1 CYSRT1 DAPK2 DAZL DBNDD2 DCAF4L1 DCAF4L2 DCUN1D3 DDIT3 DENND2C DENND3 DENND6B DGKA DGKE DHH DHRS3 DISP2 DKK1 DKK3 DLG4 DLX3 DLX4 DMKN DMRTA1 DNAAF3 DNAH10 DNALI1 DNM1 DNMBP DOCK9 DOK4 DPYSL5 DRAXIN DSP DTX4 DUOX1 DUSP1 DUSP5 DUSP8 DYSF ECHDC2 EEF1A2 EFEMP2 EFNA1 EFNB2 EGR2 EGR3 EHD2 EIF4EBP3 ELAPOR1 ELF4 ELN ELOVL4 EMILIN1 EML6 EPB41L1 EPB41L4B EPOP EPS8L1 EPS8L2 ERBB2 ERRFI1 ESAM ESPN EVC2 EXOC3L1 EXOC3L2 EXOC3L4 F2RL3 FAM131B FAM228A FAM43A FAS FAT4 FBLL1 FBLN2 FBXL13 FBXL16 FBXO2 FBXO27 FBXO32 FCGRT FES FGD6 FGF2 FGFR1 FHL1 FHL3 FIBCD1 FKBP1B FLNC FMNL1 FN1 FNDC1 FOSL2 FOXA3 FOXJ1 FRZB FSTL3 FUT1 FXYD7 G0S2 GABRQ GALNT6 GATA2 GBX2 GCHFR GCNA GDF6 GDPD3 GEM GFI1 GGN GJB2 GJB3 GPR132 GPR153 GPR17 GPR68 GPR75-ASB3 GPSM3 GRAMD2A GRB7 GREM1 GRIN2D GZMM H1-0 H2AC11 H2BC21 H2BC5 H3C4 HAPLN1 HBEGF HCN2 HCN4 HELZ2 HENMT1 HES2 HES4 HES7 HEYL HIC1 HKDC1 HMGA1 HMOX1 HOOK2 HOXA1 HOXA10 HOXD1 HOXD13 HPCAL4 HPSE HRH1 HSD3B7 HSH2D HSPB6 HVCN1 HYAL1 ICAM4 IGDCC4 IGF2BP1 IGFBP3 IGFBP4 IGLON5 IGSF9 IL11 IL15RA IL17B IL17RD IL4I1 IL4R INA INAVA INKA2 IQANK1 IRAK2 IRF1 IRF5 IRF6 IRF7 ITGA5 ITGA7 ITGB4 ITIH4 IZUMO4 JCAD JDP2 JPH3 JPH4 KANK3 KCNH2 KCNJ11 KCNJ12 KCNK15 KCNK3 KCNK6 KCNN4 KCTD11 KDR KIAA0040 KIAA1210 KIF17 KIF1A KIF21B KIF26A KIF5C KIF7 KISS1 KIT KLC3 KLF4 KLF5 KLHDC7B KLHL35 KLK6 KLLN KRABD3 KREMEN2 KRT8 LACC1 LAD1 LAMA3 LAMA5 LAMP3 LAT LBX2 LENG9 LFNG LIMD2 LIMS2 LIPH LLGL2 LMTK3 LOXL4 LPAR2 LPAR5 LPIN2 LRFN4 LRP1 LTBP2 LTBP3 MAB21L4 MAFK MAG MAP1LC3A MAP3K14 MAP4K2 MAP7 MAPK11 MAPK13 MAST1 MATK MDFI MDGA1 MDK MEAK7 MEGF6 MERTK MEST MEX3B MFNG MFSD2A MFSD6 MICAL2 MKNK2 MLXIPL MMP2 MNMIP1 MOB3A MRC2 MROH6 MST1R MT1E MT1F MTURN MUC1 MVP MX1 MXRA8 MYBPC2 MYH11 MYL9 MYO15B MYO5C MYRF N4BP3 NAAA NACAD NAT16 NATD1 NDRG2 NDRG4 NEU4 NEURL1 NFATC4 NFKB2 NGEF NLGN3 NLRC3 NLRP10 NMRK2 NMUR1 NOS3 NOTCH3 NOX5 NOXA1 NPBWR1 NPR2 NPTX2 NPTXR NRARP NRCAM NRGN NTNG1 NTNG2 NTSR1 NUAK2 NYAP1 OBSCN OCLN ODAD3 OOEP OPLAH PADI3 PAK6 PALD1 PALM2AKAP2 PAQR5 PARD6A PARD6B PATJ PCK2 PCSK4 PDE2A PDGFB PDGFRA PDLIM7 PDZD7 PEAR1 PERM1 PHF24 PHLDB2 PHLDB3 PIERCE1 PINK1 PIP5KL1 PITPNM3 PIWIL2 PKP3 PLA2G4C PLAC8 PLCD3 PLCH2 PLCXD2 PLEKHF1 PLEKHG5 PLEKHG6 PLEKHO1 PLIN2 PLIN4 PLK3 PLLP PLPPR3 PLXNB2 PMAIP1 PMEPA1 PNMT PNPLA7 PON3 PORCN POU2F2 PPCDC PPL PPM1J PPP1R13L PRADC1 PRDM8 PRKAG2 PROB1 PRRT2 PRRT4 PRSS22 PRX PSCA PSD PTGER1 PTGS1 PTHLH PTK6 PTPRN PXYLP1 PYCARD PYY QRICH2 RAB11FIP5 RAB37 RAB3B RAMP1 RAP1GAP RAPGEF3 RASA4B RASGEF1A RASGRF1 RASL12 RASSF5 RBM47 RBMY1F RBP1 RBP7 RBPMS2 REEP6 RELB REPS2 RET RGL3 RGS9 RHOF RHOV RND2 RNF208 ROPN1L RORC RTN2 RUNDC3A RUNX2 RYR1 SACK1F SACK1H SAMD14 SAP25 SCN4A SCN5A SCNN1A SCUBE3 SDK2 SDR42E1 SECTM1 SEL1L3 SEMA3F SEMA6C SERINC2 SERPINI1 SERTAD1 SFRP1 SH2D2A SH2D3A SH2D3C SH2D4A SH3RF1 SHANK1 SHE SIX4 SLC12A8 SLC16A13 SLC16A3 SLC16A5 SLC17A7 SLC22A4 SLC2A6 SLC30A3 SLC31A2 SLC34A3 SLC43A2 SLC4A3 SLC5A5 SLC8A2 SLC9A7 SLFN13 SLITRK5 SMIM24 SMPD3 SNAI1 SOCS1 SOCS3 SOHLH1 SP6 SPAG4 SPEG SPHK1 SPINT1 SPON2 SPRED3 SPTBN4 SRCIN1 SRMS ST14 ST6GALNAC4 STAC2 STAG3 STC2 STMN3 STX11 SUSD1 SUSD2 SYCP2 SYN1 SYNE1 SYNGR3 SYNJ2 SYP SYPL2 TACSTD2 TAF7L TAS1R3 TBC1D2 TBX15 TBX3 TCEA3 TCF7 TCIRG1 TCP11 TCP11L2 TDRD9 TEC TES TFEB TGM2 THBS3 TIAM1 TIMP1 TJP3 TLE4 TLR2 TMC4 TMC6 TMC7 TMC8 TMEM120B TMEM130 TMEM151B TMEM184A TMEM216 TMEM25 TMEM59L TMEM86A TMEM92 TMPRSS9 TNFAIP3 TNFRSF25 TNFRSF6B TNFSF9 TNXB TOR4A TOX TOX2 TP53I11 TPM2 TPPP3 TRERF1 TRIM39 TRIM50 TRIM60 TRIM7 TRIP10 TSPAN1 TSPAN2 TTC39A TTLL6 TUBA8 TUBB1 TUBB2B TYMP UBXN11 UCP2 ULBP2 UNC13A UNC13D UPP1 USP43 VANGL2 VASN VGF VSIR VWA1 VWA5B2 WNK4 WNT1 WNT10A WNT3 WNT7B WNT9A YBX2 YPEL3 ZC3H12A ZDHHC23 ZFAND4 ZFHX2 ZFHX4 ZG16B ZNF185 ZNF365 ZNF425 ZNF467 ZNF620 ZNF823 ZNF860 ZSWIM4
Column: pone.0206686.s005.xlsx-SK-MEL-2-Unnamed_1

Genes (179): ABCB4 ADCY1 ADCY2 AFAP1L1 AGAP1 AGPAT3 ALK ALX3 ANKS1B ARHGEF10 ARL6IP4 ASPNAT ATPAF1 BAHCC1 BAMBI BCL2 BIN3 BLMH BNC2 BRD3 BRI3BP BRSK2 BTBD2 CABLES1 CADPS2 CAMK2G CDK2AP1 CELF2 CERK CFD CHAMP1 CHCHD3 CHL1 CHN2 CLCN5 COQ5 CPQ CPS1 CRACR2A CRYZL1 CTPS2 CTTNBP2 DENND1A DERA DHRS4 DIAPH2 DIPK1A DIPK1B DOCK1 DPYSL3 DYNC1I1 ERBB3 ERLIN1 EXOC4 FAM47E-STBD1 FAM78B FAM81A FNDC10 FPGT FPGT-TNNI3K FXYD3 FZD6 GAS1 GAS7 GFOD1 GNG7 GPI GPM6B GRIK2 H1-10 HMCN1 IGSF11 IMMP2L INPP5A IRAK1BP1 ITGA6 ITIH5 JMJD7-PLA2G4B KANK1 KCNAB2 KCNN2 LARGE1 LDLRAD3 LIMCH1 LINGO2 LMNB1 LMNB2 LRGUK LRRC45 LRRK2 LSM7 LYST LZTS1 MAD1L1 MAP2K6 MBP MC1R MIMS2 MMP15 MMP17 MVB12B MYO10 NCALD NCK2 NLGN1 NPM1 NPM3 OCA2 PARD6G PDE3B PDXP PDZRN3 PEX5L PGBD5 PHF2 PIK3R3 PKNOX2 PLEKHH1 POFUT3 POLD2 POU3F2 PPM1E PRIM1 PRKACB PSAT1 PTPRG PTPRZ1 RAB38 RABGAP1L RAI1 RGS20 RNF144A RPS2 RRP9 SAP30 SCFD2 SCRIB SDC3 SGK3 SIVA1 SKI SLC19A1 SLC1A4 SLC23A2 SLC25A10 SLC35B2 SLC44A1 SOBP SOX5 SPIDR ST3GAL4 ST8SIA1 STAT5B STK32A STMN1 STX2 TBC1D22A TBC1D5 TBCD TBXAS1 TFAP4 TFDP1 TIGD4 TMEM229B TMOD2 TMTC2 TOX3 TRAPPC9 TSHZ1 TTC7B TXNDC5 UNK VAV2 XXYLT1 XYLT1 ZDHHC8 ZNF367 ZNF512B ZNF74
Column: pone.0206686.s005.xlsx-SK-MEL-2-Unnamed_8

Genes (1425): A4GALT ABCA12 ABCA3 ABCA4 ABHD14A-ACY1 ABI3 ABLIM1 ACE ACE2 ACER2 ACHE ACKR1 ACP7 ACSBG1 ACSL5 ACSL6 ACTA1 ACTBL2 ACTC1 ACTL8 ADA2 ADAM12 ADAM8 ADAMTS4 ADAMTS7 ADAMTSL4 ADCY1 ADGRL2 ADIRF ADM5 ADRB2 AEBP1 AGAP1 AGPAT3 AHRR AIFM3 AKAP6 AKT3 ALDH5A1 ALOX12B ALOXE3 ALPG ALPK3 ALPP ALS2CL AMN1 AMT ANGPT2 ANGPTL2 ANGPTL4 ANK1 ANK2 ANKEF1 ANKLE1 ANKRA2 ANKRD1 ANKRD24 ANKRD44 ANLN ANO9 ANPEP ANXA8 AOC1 AP1M2 APCDD1L APOBEC3H APOBR APOC1 APOC2 AQP1 AQP11 AQP3 AR ARC AREG ARHGAP11A ARHGAP25 ARHGAP30 ARHGAP33 ARHGAP4 ARHGAP40 ARHGEF10 ARHGEF16 ARHGEF19 ARHGEF37 ARHGEF6 ARL14 ARL15 ARPC4-TTLL3 ARPIN ARPIN-AP3S2 ARRDC2 ARVCF AS3MT ASB9 ASPM ASS1 ATAD5 ATF3 ATG9B ATP10B ATP1A2 ATP2A3 AURKC B3GALT2 B3GALT4 B3GNT3 B3GNT8 B4GALNT4 BAHCC1 BATF2 BBC3 BBS9 BCL2 BCL2A1 BCL2L1 BEX2 BEX4 BGN BHMT2 BIK BIRC3 BIRC5 BMP2 BMP8A BMPR2 BNC1 BNC2 BOLA2B BPI BSN BST2 BTBD2 BTG2 BUB1 C10orf90 C11orf86 C13orf42 C15orf62 C16orf54 C19orf33 C1orf116 C1orf21 C3 C3AR1 C6orf132 C6orf15 C7orf57 CABYR CACNA1D CACNA1G CADPS CALHM3 CAMK2A CAMSAP3 CARD9 CASQ1 CASS4 CASZ1 CATSPERZ CBLN1 CCDC152 CCK CCL20 CCL26 CCL3 CCN4 CCNA2 CCNB2 CCNF CCNP CCRL2 CD177 CD200 CD300C CD52 CDA CDC42BPG CDC42EP2 CDCA7 CDCA8 CDCP1 CDH1 CDH15 CDH16 CDH19 CDIP1 CDK18 CDK19 CDKN1A CDKN2C CDSN CELSR1 CENPE CENPF CERK CERKL CES1 CES2 CES3 CFAP251 CFI CFP CGN CHAC1 CHAF1A CHGB CHI3L1 CHL1 CHMP4C CHN1 CHST2 CIDEC CIITA CILP2 CIT CITED2 CKAP2L CKM CKMT1B CLCA2 CLCF1 CLDN14 CLDN18 CLDN3 CLDN4 CLDN6 CLDN7 CLGN CLIC3 CLN6 CLTRN CLU CNKSR1 CNTN2 COL11A1 COL15A1 COL17A1 COL18A1 COL1A1 COL5A1 COL5A2 COL6A3 COL7A1 COL8A1 COL9A2 COLEC12 COMMD3-BMI1 CORO2A CORO2B CORO6 CORO7-PAM16 COXFA4L3 CPAMD8 CPE CPS1 CRABP2 CRACR2B CRB3 CRCT1 CRIP1 CRYBG2 CRYL1 CRYZL1 CSDC2 CSF1R CSF2 CSF3 CSPG4 CSRNP1 CST1 CST2 CST4 CST7 CT45A1 CT45A3 CT45A5 CT45A7 CTCFL CTH CTSW CUBN CUX1 CXCL12 CXCL16 CXCL2 CXCL3 CXCL8 CYP24A1 CYP27B1 CYP3A7 CYP4F11 CYP4F2 CYP4F3 CYRIA CYSRT1 DAAM2 DAPK1 DAZL DBF4B DBNDD2 DCAF4L1 DCDC2 DCT DDIT3 DENND1C DENND2D DEPDC1 DEPP1 DES DGKA DHFR DHRS2 DIAPH3 DIRAS1 DISP2 DLGAP3 DLGAP5 DLX5 DMKN DMRTA2 DMTN DNAAF3 DNAH12 DNAH17 DNAH3 DNAH6 DNAH9 DNAI3 DNAJA4 DNAJB9 DNHD1 DOCK1 DOK7 DPP4 DPYD DRAXIN DRC10 DRC9 DSP DTYMK DUOX1 DUSP1 DUSP5 DYNLT4 DYRK3 DYSF E2F2 EBI3 EDA2R EEF1A2 EFEMP2 EFNB1 EFNB3 EFR3B EGFLAM EGR1 EGR2 EHBP1 EIF4EBP3 ELF3 ELOVL7 ENO3 ENPP2 ENPP4 EOMES EPB41L4B EPCAM EPHA1 EPHA3 EPN3 EPS8L2 ERBB3 ERCC6L ERFE ERN1 ESAM ESM1 ESPL1 ESPN ETV7 EVC2 EVPL EXOC3L1 EXOC3L4 EXOC4 EXTL1 F11R F2RL3 F5 FABP3 FABP5 FABP7 FADS3 FAM117B FAM131B FAM131C FAM156B FAM167A FAM169A FAM180A FAM20C FAM241B FAM78B FANCB FANCD2 FAP FARP1 FARS2 FAS FAT2 FAT3 FBLN2 FBXL7 FBXO2 FBXO27 FBXO32 FCER1G FCGBP FCHO1 FDXR FGFBP2 FHDC1 FHL2 FILIP1 FILIP1L FKBP1B FLNC FLOT1 FLRT1 FLT1 FMNL1 FMR1NB FNTB FOLR1 FOXA3 FOXD3 FOXM1 FOXN1 FOXO6 FOXS1 FREM1 FREM2 FRMD5 FRY FSTL3 FTCD FUCA1 FUT1 FZD1 FZD2 G0S2 GABRA3 GABRB3 GABRQ GAD1 GADD45A GALNT6 GAS1 GAS2L3 GAS7 GAST GBP5 GCH1 GCHFR GCNA GDF15 GDPGP1 GFI1 GFPT2 GFRA2 GGT1 GGT6 GINS1 GINS2 GIPR GJA5 GJB2 GJB3 GJB4 GJB5 GLI2 GLS2 GMDS GMFG GNA15 GNB1L GNG2 GNG7 GNGT2 GOLT1A GPAT2 GPC6 GPER1 GPM6B GPR132 GPR153 GPR75-ASB3 GPR83 GPR84 GPR87 GPRC5A GPX2 GPX3 GRAMD1B GRAMD1C GRAMD4 GRB7 GREM1 GRHL3 GRIK2 GRIK3 GRIP2 GTSE1 GTSF1 H1-2 H2AB2 H2AC18 H2AC19 H2AC25 H2AC6 H2AC8 H2AJ H2BC11 H2BC12 H2BC21 H2BC5 H3C4 H4C8 HAND2 HAP1 HBA1 HBEGF HCK HCLS1 HDAC4 HDGFL1 HELB HENMT1 HERC5 HES2 HES4 HES6 HES7 HIC1 HJURP HKDC1 HLA-DRA HMCN1 HMGB1 HMGB2 HMOX1 HOXD1 HPCAL4 HPD HS6ST3 HSD11B1 HSD3B1 HSPA2 HSPB6 HTR1D HYAL1 HYDIN ICAM2 ICAM4 ICOSLG IER3 IFI27 IFI30 IFI6 IFIH1 IFIT1 IFT81 IGDCC4 IGF2 IGFBP4 IGFBP5 IGFBP6 IGFL2 IGFN1 IGSF11 IGSF9 IHH IHO1 IL10 IL11 IL12A IL16 IL18 IL1A IL1B IL1R2 IL1RAP IL20RB IL23A IL24 IL2RB IL2RG IL31RA IL32 IL4I1 IL6 IL7R IL9R IMMP2L INA INCENP INHA INHBA INHBE INPP5D IQANK1 IRF4 IRF6 IRF7 IRF9 ISG15 ISLR2 ITGA4 ITGA7 ITGA9 ITGAM ITGB2 ITGB4 ITGB7 ITIH5 ITIH6 ITPK1 IVL IZUMO4 JAKMIP2 KAT2B KCNC3 KCNH2 KCNJ12 KCNK15 KCNK6 KCNK7 KCNS1 KCP KCTD11 KCTD12 KDM6B KDM7A KIAA1549L KIF11 KIF15 KIF17 KIF18A KIF18B KIF1A KIF20A KIF20B KIF21B KIF23 KIF26A KIF2C KIF4A KIFC1 KIRREL1 KISS1 KITLG KLF5 KLHDC7A KLHDC7B KLHL30 KLHL38 KLK2 KLK6 KLLN KRT13 KRT14 KRT16 KRT17 KRT19 KRT23 KRT34 KRT6A KRT6B KRT7 KRT75 KRT79 KRT8 LACC1 LAD1 LAMA3 LAMB3 LAMC2 LAMP3 LAPTM5 LARGE1 LARGE2 LAT LAT2 LBHD1 LCE1B LCE1E LCK LCN2 LCP1 LCP2 LDB2 LDLRAD4 LGALS9 LGR6 LMNB1 LMNB2 LONRF2 LOXL3 LPAR5 LPAR6 LRBA LRFN3 LRG1 LRP2 LRP8 LRRC4B LRRC75B LRRK2 LSAMP LSP1 LSR LTB LTBP2 LURAP1L LXN LY6D LY6K LYG2 LYNX1 LYPD3 LYPD5 LZTS1 MAEL MAFF MAFK MAGEA11 MAGEA2B MAGEA9B MAGEB1 MAGEB2 MAGEB6 MAGEC1 MALL MAML2 MAN1C1 MANEA MAOB MAP2K6 MAP3K7CL MAP7 MAPK13 MAPK15 MARCKS MAST4 MBD5 MBP MCM5 MDM2 ME3 MEF2C MEGF6 MEI1 MELK MEST MFAP5 MFGE8 MFNG MGAM MGP MICAL2 MICOS10-NBL1 MISP MKI67 MKNK2 MLC1 MLXIPL MME MMP13 MMP15 MMP16 MMP17 MMP9 MNMIP1 MNX1 MOG MOXD1 MPHOSPH9 MPP7 MPZ MSLN MST1R MT1E MUC1 MUC13 MUC15 MUC19 MUC2 MUC5AC MUC6 MX1 MXRA8 MYCL MYCT1 MYEOV MYH10 MYL7 MYO15A MYO15B MYO1A MYO1G MYO3B MYO5C MYO7A MYOM3 MYRF MZB1 N4BP3 NALCN NALF1 NATD1 NBPF6 NCAM1 NCAM2 NCAPD3 NCAPG2 NCAPH NCCRP1 NCF2 NDRG4 NEBL NECTIN4 NEFM NEK5 NEURL1 NFATC2 NFIC NFIX NFKB2 NID1 NKAPL NKX2-5 NKX3-1 NLGN1 NLRP10 NLRP3 NLRP5 NMB NMNAT2 NNT NOD1 NOS1AP NOTCH3 NOTCH4 NPB NPIPA5 NPTX1 NPTX2 NPW NR1I3 NR2F1 NR5A1 NTRK1 NTSR1 NUCKS1 NUF2 NUPR1 NUSAP1 NWD1 NXF2 NXT2 OAS1 OAS2 OBSCN ODAPH OGDHL OLFM2 OLFML2A OSCAR OTUB2 PADI2 PADI4 PAEP PAGE1 PAGE2B PAK6 PALM2AKAP2 PAMR1 PAPPA PAQR8 PARD6A PARD6B PARP12 PARPBP PBK PCDHGA1 PCDHGA12 PCDHGA7 PCDHGB4 PCDHGB5 PCDHGC3 PCDHGC4 PCLAF PCNT PCSK5 PDE2A PDE3B PDE4C PDE5A PDGFB PDZD4 PDZK1 PDZRN3 PEAR1 PECAM1 PGAM2 PGF PHF19 PHF2 PHLDA2 PHYHIP PI15 PI3 PIDD1 PIEZO2 PIF1 PIGR PIK3CG PIK3IP1 PIMREG PINLYP PIP5KL1 PITPNM3 PIWIL2 PKIB PKNOX2 PKP1 PKP3 PLA1A PLA2G4A PLA2G4C PLAC8 PLAU PLCB1 PLCB2 PLCD3 PLCG2 PLCH2 PLCXD2 PLEKHA4 PLEKHG6 PLEKHS1 PLIN4 PLK1 PLK3 PLK4 PLP1 PLSCR1 PLXDC1 PLXNB3 PMP22 PNLDC1 PNMA5 POC1B-GALNT4 POLA1 POLQ PORCN POU2F2 POU2F3 POU3F2 PPL PPM1D PPM1J PPP1R14A PPP2R2B PPP2R3B PPP4R3C PRAMEF12 PRAP1 PRC1 PRDM1 PRDM8 PRELP PRIMA1 PRKCA PRKD1 PRND PRODH PRR11 PRRT4 PRSS2 PRSS22 PRSS50 PRSS8 PRUNE2 PSCA PSD4 PSG9 PSRC1 PSTPIP2 PTAFR PTCH1 PTGIR PTGS2 PTHLH PTK2B PTK6 PTP4A3 PTPN22 PTPN6 PTPN7 PTPRG PTPRH PTPRN PTPRU PTPRZ1 PXMP2 R3HDM1 RAB11FIP3 RAB11FIP4 RAB3B RAP1GAP RAPGEF3 RAPGEF5 RASA3 RASA4 RASA4B RASAL1 RASAL3 RASD1 RASGRF1 RASL11B RASSF2 RASSF5 RBM11 RBM24 RBMS3 RBMXL3 RBP1 RDH5 REN RET RFPL4B RGMA RGPD6 RGS4 RGS7 RGS9 RHOF RHOJ RHPN1 RIGI RILP RIMBP3B RIMS4 RNASE7 RND1 RNF112 RNF113B RNF150 ROBO1 ROBO4 ROPN1B RPTOR RRAD RRM2B RSAD2 RTBDN RTN1 RUNDC3A RXRG RYR1 RYR2 S100A14 S100A2 S100A3 S100B S100P SAA1 SAA2 SACK1A SACK1F SALL4 SAP25 SAPCD1 SASH1 SAT1 SBSN SCARF1 SCD SCFD2 SCIN SCN3B SCN4B SCN9A SCNN1A SCRG1 SDC3 SDK2 SDR42E1 SELPLG SEMA3F SEMA3G SEMA4A SEMA7A SERPINA1 SERPINB2 SERPINB5 SERPIND1 SERPINE1 SERPINF1 SERPINI1 SERTAD1 SESN1 SESN2 SFN SGCD SH2D2A SH2D3A SH3BGR SH3BGRL SH3PXD2B SHANK1 SHROOM3 SIGLEC14 SLAMF7 SLAMF8 SLC10A4 SLC12A3 SLC13A5 SLC16A7 SLC17A7 SLC17A9 SLC18A3 SLC19A1 SLC1A6 SLC22A1 SLC23A2 SLC25A16 SLC27A2 SLC27A3 SLC28A3 SLC35F1 SLC35G2 SLC38A5 SLC44A4 SLC44A5 SLC47A1 SLC52A1 SLC52A3 SLC5A5 SLC60A1 SLC6A17 SLC7A4 SLC7A7 SLC8B1 SLFN13 SMOC1 SMPD3 SMPDL3B SNAP25 SNED1 SNTB1 SNX10 SOHLH1 SORCS1 SOST SOWAHB SOX10 SOX15 SOX2 SOX5 SOX6 SP140 SP6 SPAG4 SPAG5 SPANXA1 SPANXB1 SPANXC SPATA18 SPATC1L SPATS1 SPDL1 SPHK1 SPIDR SPINK1 SPINT1 SPINT2 SPMIP9 SPRR2D SPTBN4 SSC4D ST6GAL1 ST8SIA1 ST8SIA5 STAG3 STC1 STEAP4 STK31 STK32B STMN1 STON1 STX8 STXBP2 STXBP6 STYK1 SULF1 SUN3 SUSD1 SUSD2 SUV39H1 SVIL SYCP3 SYN1 SYN3 SYNE2 SYNGR3 SYNM SYNPO2L SYP SYT13 SYTL1 TACC3 TAF7L TAGLN3 TBC1D2 TBC1D30 TBC1D5 TBCD TBX2 TCN1 TCP11L2 TDRD12 TDRD6 TEK TENM3 TEX13C TEX15 TEX19 TFDP1 TFDP3 TFEB TFEC TFPI2 TGM2 TH THBD THY1 TIE1 TIMP1 TINAGL1 TKTL1 TLCD1 TLR2 TMC6 TMC8 TMEM100 TMEM121 TMEM130 TMEM139 TMEM178B TMEM184A TMEM191C TMEM238 TMEM25 TMEM265 TMEM40 TMEM59L TMEM91 TMIE TMPRSS5 TMTC2 TNC TNF TNFAIP2 TNFAIP3 TNFRSF10C TNFRSF19 TNFRSF1B TNFRSF6B TNFSF10 TNFSF11 TNFSF14 TNFSF9 TNS1 TNS4 TNXB TOP2A TOR4A TP53I3 TP53INP1 TPM2 TRAPPC9 TREM2 TREML2 TRIB2 TRIM22 TRIM29 TRIM39 TRIM43B TRIM50 TRIM54 TRIM55 TRIML2 TRNP1 TROAP TRPM3 TRPM8 TRPV3 TRPV6 TSHZ1 TSPAN1 TSPAN7 TSPYL2 TSPYL5 TSPYL6 TTC39A TTC9 TTK TUBA3D TUBA4A TUBGCP3 TWIST2 TWSG1 TXNIP TYMP UAP1L1 UBD UBE2T UCHL1 UGT2B7 UHRF1 UNC13A UNC13D UNC5B UNC5C USP13 VASH1 VCX VCX2 VCX3A VDR VGF VSTM2L VWA2 VWCE VWF WNT10A WNT7A XAF1 XDH XIRP1 XYLT1 YPEL3 ZBED2 ZBTB12 ZBTB18 ZBTB7C ZC3H10 ZEB2 ZFHX2 ZFP28 ZFP30 ZFP42 ZIK1 ZNF10 ZNF114 ZNF165 ZNF177 ZNF185 ZNF208 ZNF239 ZNF256 ZNF274 ZNF280A ZNF296 ZNF320 ZNF350 ZNF367 ZNF382 ZNF404 ZNF419 ZNF420 ZNF432 ZNF468 ZNF469 ZNF470 ZNF502 ZNF525 ZNF528 ZNF534 ZNF552 ZNF560 ZNF569 ZNF57 ZNF570 ZNF577 ZNF578 ZNF582 ZNF600 ZNF606 ZNF607 ZNF618 ZNF620 ZNF667 ZNF670 ZNF671 ZNF699 ZNF701 ZNF773 ZNF79 ZNF80 ZNF816 ZNF829 ZNF841 ZNF852 ZNF860 ZNF891 ZNF93 ZNG1F ZP4 ZSCAN18 ZSCAN4 ZWINT
Column: pone.0206686.s001.xlsx-Hs294T-gene_name
Caption: GLM, actually providing subsets of those obtained with GLM. Hence, we selected GLM results (**S1 Tables**)  DEG profiles and ncRNA biotypes.(XLSX)  Click here for additional data file

Genes (16): AFAP1 C1QTNF1 ITGB2 KDM7A NEXN PAPPA PHKA2 PRC1 PROSER2 SACS TMPO TRG TSPEAR ZMIZ1 ZNF571 ZNF582
Column: pone.0206686.s001.xlsx-Hs294T_antisense-Unnamed_1
Caption: GLM, actually providing subsets of those obtained with GLM. Hence, we selected GLM results (**S1 Tables**)  DEG profiles and ncRNA biotypes.(XLSX)  Click here for additional data file

Paper: PMC6261551 (part 1 of 2)
